Paper: PMC7364717 (part 3 of 3)
Source: Rummagene, which extracts columns of genes from supplementary tables. Genes are given as human symbols even where the study used another organism, and not in the table's order.

Column: ao0c01865_si_002.xlsx-Table_S3-Table_S3_Transcripts_from_our_14_member_set_that_are_downregulated_under_specific_drug_treatments_The_GEO_dataset_identifiers_are_given_in_parentheses
Caption: ao0c01865_si_002.xlsx
Genes (5): MCM4, MCM7, NASP, RRP15, TCOF1
